Paper: PMC6390043
Source: Rummagene, which extracts columns of genes from supplementary tables. Genes are given as human symbols even where the study used another organism, and not in the table's order.

Column: mmr-19-03-1613.nxml--Gene
Caption: 24 (ZNF24), myosin VA (MYO5A) and myeloid/lymphoid or mixed-lineage leukemia translocated to 4 (MLLT4) (**Table II**)  A total of 13 prognostic feature genes were identified from the 1,785 seed genesNPR3REPS1TNRC6BMKLN1ANKHCOL28A1PDS5AMLLT4ZDHHC2PTCHD3P1OTUB1ZNF24MYO5A
Genes (12): MKLN1, AFDN, NPR3, COL28A1, MYO5A, ANKH, REPS1, OTUB1, ZNF24, ZDHHC2, PDS5A, TNRC6B
